Paper: PMC6985299
Source: Rummagene, which extracts columns of genes from supplementary tables. Genes are given as human symbols even where the study used another organism, and not in the table's order.

Column: dr-23-4-391.nxml--Name_of_genes
Caption: Primer sequences used in this study are listed in **Table 1**  The primer sets used for QRT-PCRGCGSSTINSPDX1MAFAGAPDH
Genes (6): GAPDH, SST, GCG, MAFA, INS, PDX1
